Paper: PMC3204330
Gene lists read by software from the paper's tables and supplementary files (Rummagene). Names were converted to human gene symbols, whatever the organism studied; row order is not kept.

Column: v1.xml-Table_1-Gene_Symbol
Genes (8): CRK, VCP, APOA1, TFG, PDIA3, RBBP4, FKBP4, TYMP
